Source: Rummagene, which extracts columns of genes from supplementary tables. Genes are given as human symbols even where the study used another organism, and not in the table's order.

Genes (10): NRP1 TXNRD1 THBS1 CXCL1 NRP2 MCAM NTRK2 CXCR4 BHLHE40 CD14
Column: v1.xml-Table_1-Gene

Paper: PMC13604094
